Paper: PMC6722901
Source: Rummagene, which extracts columns of genes from supplementary tables. Genes are given as human symbols even where the study used another organism, and not in the table's order.

Column: FEB4-9-1640.nxml--Gene_symbol
Caption: The edgeR analysis of the RNA‐seq data distinguished a total of **2**  The top 10 up‐regulated and down‐regulated differentially expressed known circRNAs in high glucose‐induced HUVECs. FC, fold changes compared with control HUVECs; MRE, miRNA response elementCLASP2ME2SLC38A1COBLL1HIF1ARNF38C8orf76FNDC3ARASSF8LARP4XPNPEP3CAPZA1FBXW4TAOK1IMMP1LSPECC1LSDAD1MIB1CRIM1
Genes (19): C8orf76 CAPZA1 CLASP2 COBLL1 CRIM1 FBXW4 FNDC3A HIF1A IMMP1L LARP4 ME2 MIB1 RASSF8 RNF38 SDAD1 SLC38A1 SPECC1L TAOK1 XPNPEP3
